Gene lists read by software from the paper's tables and supplementary files (Rummagene). Names were converted to human gene symbols, whatever the organism studied; row order is not kept.

Genes (201): CSNK1G2 BLK GRK3 RAF1 WNK2 PAK5 ARAF SIK1 AKT1 BRSK2 BTK PAK2 RPS6KA2 NTRK2 ROCK2 CLK4 CLK1 PTK6 RIPK4 ITK LATS2 CHEK1 WEE1 MYLK3 DYRK4 MAPK8 NTRK1 VRK2 STK16 VRK1 EPHB2 EPHB3 GRK4 TSSK2 CAMK4 LCK AXL EPHA1 PRKX MAP3K21 DYRK1B SRPK1 HIPK4 MELK CDC42BPG DYRK3 TEC INSR PLK2 RPS6KA3 JAK3 SYK CSK MKNK2 ULK1 NEK3 SRMS NEK9 DDR1 ROCK1 CLK3 NEK7 MKNK1 EPHA7 PAK4 NIM1K ABL1 CAMKK2 JAK1 NEK6 MAP3K3 PLK3 GRK2 PLK1 HCK FER DDR2 MAP2K5 TLK1 FGFR3 TYK2 PASK KSR1 HIPK1 MAP3K2 ALK JAK2 MAP3K1 PAK6 EPHA3 NEK2 ULK3 RET GRK1 PIM1 PIM2 FGR FLT3 GRK5 BMPR2 PAK3 MARK3 TAOK1 TXK IGF1R CHEK2 DCLK1 TTBK2 MAPKAPK2 PIM3 SIK2 EPHA4 IRAK4 SNRK EPHA2 LIMK1 LATS1 EPHA5 RPS6KA1 TNK2 EPHA8 MASTL MAP2K1 SRPK2 LRRK2 STK26 AKT2 MAP2K3 KSR2 IRAK1 EGFR MAP2K7 SBK1 AKT3 FGFR2 EPHA6 MUSK PAK1 CSF1R NEK11 STK11 DAPK2 BRSK1 MYO3A DMPK DSTYK ULK2 ZAP70 WNK3 MAP2K6 WNK1 NTRK3 NEK1 NEK5 CLK2 FGFR4 MAPK3 MAK MAP2K4 PTK2B DCLK2 MAST3 TBK1 MAPKAPK3 TGFBR2 MAP3K6 MAPK10 MAPK9 CAMKK1 DAPK1 RPS6KA6 TTBK1 RIPK2 NEK4 EPHB1 EPHB4 MARK1 TLK2 MARK4 MAP2K2 TESK1 NLK GRK7 DYRK2 SGK1 GRK6 HIPK2 BRAF PKMYT1 LYN SIK3 LIMK2 TNK1 FYN SGK2 MYLK4 STK33 HIPK3 FGFR1 TESK2 TNIK
Column: 41467_2021_25622_MOESM5_ESM.xlsx-Summary-Kinase_Profiling_Report_for
Caption: other kinases were inhibited by more than 90% (Supplementary Fig. 8 and Supplementary Data **2**)  Supplementary Data 2

Genes (5): CAMK1D TBK1 MARK3 MARK1 CAMK2B
Column: 41467_2021_25622_MOESM7_ESM.xlsx-2a-Unnamed_0

Paper: PMC8429728
